Paper: PMC6624840
Source: Rummagene, which extracts columns of genes from supplementary tables. Genes are given as human symbols even where the study used another organism, and not in the table's order.

Column: NIHMS1522800-supplement-Sup_Table_3.xlsx-Sheet1-Information_of_antibodies_used_in_the_study
Caption: and anti-rat (Southern Biotech) were used. The more detailed information is provided in the **Supplementary Table 3**
Genes (9): ACSL4 ALOX12 ALOX15 BBC3 MDM2 MDM4 SLC7A11 TCEAL1 VCL
